Gene lists read by software from the paper's tables and supplementary files (Rummagene). Names were converted to human gene symbols, whatever the organism studied; row order is not kept.

Genes (20): HSPA8 LRRK2 IL6 IFNG MTOR EGR1 HSPA4 MAPK1 OAS2 ITGA2 CDK2 CDKN2A TLR4 HDAC9 REM1 CDH1 FGFR2 PCNA TGFB1 EP300
Column: medi-101-e30229.nxml--Nodes
Caption: Genes that ranked top 20 in degree, closeness, and betweenness were displayed in Table **3**  Nodes with top 20 values in closeness centrality, betweenness centrality, and degree centralityMAPK1ITGA2CDK2TGFB1CDKN2AMTORIL6PCNAOAS2EP300HSPA8EGR1IFNGTLR4LRRK2FGFR2HDAC9REM1HSPA4RHOC

Genes (20): MAPK1 EP300 DNM2 CDKN2A WDTC1 HSPA4 CDK2 SUMO2 TLR4 SNCA CDH1 TGFB1 GART HSPA8 MTOR ITGA2 OAS2 IFNG IL6 PCNA
Column: medi-101-e30229.nxml--Nodes_1

Genes (20): REM1 CDK2 OAS2 MTOR CDKN2A FGFR2 MAPK1 EP300 TGFB1 ITGA2 HSPA4 HSPA8 LRRK2 IL6 HDAC9 TLR4 IFNG RHOC EGR1 PCNA
Column: medi-101-e30229.nxml--Nodes_2

Paper: PMC9410593
